Paper: PMC12362123
Source: Rummagene, which extracts columns of genes from supplementary tables. Genes are given as human symbols even where the study used another organism, and not in the table's order.

Column: main.nxml-Table_7-Gene_Symbol
Genes (9): ALPL, BMP2, COL1A1, CXCL8, IL6, MMP9, NFKBIA, RUNX2, SPP1
